Paper: PMC8319636
Source: Rummagene, which extracts columns of genes from supplementary tables. Genes are given as human symbols even where the study used another organism, and not in the table's order.

Column: Table1.DOCX-0-Ensembl_Gene_ID
Caption: Click here for additional data file
Genes (89): A2M, ACHE, AGRP, AKT1, ALOX5AP, APOE, APP, BDNF, C1R, C1S, C5AR1, CCL2, CCN2, CCR1, CD14, CD200, CD200R1, CD4, CD40LG, CD59, CHGA, CRP, CTNNB1, CXCL8, CXCR4, CYBB, DDX39A, DECR1, EPHB2, ESAM, F2RL1, GFAP, GRIN1, GRK2, GRK5, GRM2, GRM3, GSK3B, HPGDS, IDE, IDO1, IFNG, IL10, IL10RA, IL18, IL1A, IL1B, IL3, IL4, IL6, ITGAM, KCNA2, LAMC2, LAT2, LILRB1, LRP1, LY96, MAPK14, MAPK8, MAPT, MIF, MMP1, MMP3, MMP9, MYOCD, NGF, NOS1, NOS2, NOS3, NOVA2, OCLN, PPARG, PSEN1, PSEN2, PTGDS, PTGS2, S100A8, S100B, SERPINA3, SLCO2A1, SNCA, SYN2, SYP, TLR4, TLX2, TNFRSF1B, TNFSF10, TRIB3, TSPO

Column: fphar-12-630003.nxml--Protein_name
Caption: integrin alpha M (ITGAM), C-C motif chemokine ligand (CCL)2 and nitric oxide synthase (NOS)3 (**Table 2**)  Proteins with highest than average betweenness and degree in the protein-protein functional interaction networkIL10TLR4IL6AKT1CRPIL4CXCL8TNFITGAMCCL2NOS3
Genes (11): AKT1, CCL2, CRP, CXCL8, IL10, IL4, IL6, ITGAM, NOS3, TLR4, TNF

Column: Table3.DOCX-0-Target_interactions
Caption: Click here for additional data file
Genes (6): AKT1, CXCL8, IL10, IL6, ITGAM, TNF
